Gene lists read by software from the paper's tables and supplementary files (Rummagene). Names were converted to human gene symbols, whatever the organism studied; row order is not kept.

Genes (9): ABL1 AKT1 ALK APC AR ATM BRAF CDH1 CDK4
Column: CTM2-15-e70446-s005.xlsx-Sheet1-Table_S1_61-gene_Panel

Genes (9): CDK6 CDKN2A CSF1R CTNNB1 DDR2 DNMT3A EGFR ERBB2 ERBB4
Column: CTM2-15-e70446-s005.xlsx-Sheet1-Unnamed_1

Genes (9): EZH2 FBXW7 FGFR1 FGFR2 FGFR3 FLT3 FOXL2 GNA11 GNAQ
Column: CTM2-15-e70446-s005.xlsx-Sheet1-Unnamed_2

Genes (9): GNAS HNF1A HRAS IDH1 IDH2 JAK2 JAK3 KDR KIT
Column: CTM2-15-e70446-s005.xlsx-Sheet1-Unnamed_3

Genes (9): KRAS MAP2K1 MET MLH1 MPL MSH6 NOTCH1 NPM1 NRAS
Column: CTM2-15-e70446-s005.xlsx-Sheet1-Unnamed_4

Genes (9): PDGFRA PIK3CA PTCH1 PTEN PTPN11 RB1 RET ROS1 STK11
Column: CTM2-15-e70446-s005.xlsx-Sheet1-Unnamed_5

Genes (6): SMAD4 SMO SRC TERT TP53 TSC1
Column: CTM2-15-e70446-s005.xlsx-Sheet1-Unnamed_6

Genes (61): ABL1 AKT1 ALK APC AR ATM BRAF CDH1 CDK4 CDK6 CDKN2A CSF1R CTNNB1 DDR2 DNMT3A EGFR ERBB2 ERBB4 EZH2 FBXW7 FGFR1 FGFR2 FGFR3 FLT3 FOXL2 GNA11 GNAQ GNAS HNF1A HRAS IDH1 IDH2 JAK2 JAK3 KDR KIT KRAS MAP2K1 MET MLH1 MPL MSH6 NOTCH1 NPM1 NRAS PDGFRA PIK3CA PTCH1 PTEN PTPN11 RB1 RET ROS1 SMAD4 SMARCB1 SMO SRC STK11 TERT TP53 TSC1
Column: CTM2-15-e70446-s003.xlsx-list-Gene

Paper: PMC12356824
